Gene lists read by software from the paper's tables and supplementary files (Rummagene). Names were converted to human gene symbols, whatever the organism studied; row order is not kept.

Genes (2130): AAK1, ABCA1, ABCA2, ABCA3, ABCB1, ABCB4, ABCD2, ABCG1, ABHD15, ABHD17C, ABHD8, ABTB3, ACAT2, ACBD4, ACP3, ACRBP, ACSBG1, ACSL1, ACSL6, ACSM3, ACTL10, ACTN1, ACVR1B, ACVR1C, ACVR2A, ADA, ADAM19, ADAM22, ADAM23, ADAM28, ADAM9, ADAMTS1, ADAMTS10, ADAMTS17, ADAMTSL4, ADAP2, ADARB1, ADAT1, ADCK2, ADCK5, ADGRE2, ADGRG1, ADGRG5, ADHFE1, ADK, ADM, ADORA3, ADPRS, ADRB2, ADTRP, AFF1, AFF3, AFG2A, AGAP2, AGK, AGMAT, AGO4, AHI1, AHR, AIF1, AIM2, AK1, AK5, AKAP19, AKAP5, AKR1C3, ALDH1A1, ALDH2, ALDH3B1, ALDH5A1, ALG1, ALG11, ALG12, ALG6, ALKBH2, ALOX15B, ALOX5, ALYREF, AMIGO2, AMN1, ANGPT2, ANK1, ANK3, ANKEF1, ANKH, ANKRD13C, ANKRD35, ANKRD36C, ANKRD55, ANKS1A, ANO10, ANO6, ANO9, ANPEP, ANTXR2, AOAH, AP1AR, AP1S3, AP3M2, AP5S1, APBA2, APBA3, APLP1, APLP2, APMAP, APOBEC3A, APOBEC3D, APOBEC3H, APOL2, AQP3, AQP9, AREG, ARHGAP11B, ARHGAP18, ARHGAP21, ARHGAP24, ARHGAP29, ARHGEF19, ARHGEF40, ARID3B, ARK2C, ARL11, ARL17A, ARL17B, ARL4D, ARMH1, ARNT, ARRB1, ARRDC4, ARRDC5, ARV1, ASB2, ASCL2, ASGR1, ASGR2, ASTN2, ASXL2, ATAD2, ATAD3A, ATCAY, ATG2A, ATG4C, ATG9B, ATL1, ATMIN, ATP10A, ATP10D, ATP11C, ATP1A3, ATP1B3, ATP2B4, ATP6V1B2, ATPAF2, ATPSCKMT, ATXN1L, AUH, AUTS2, B3GALT2, B3GAT1, B3GLCT, B3GNT7, B3GNT8, B4GALNT3, B9D2, BACE2, BACH1, BACH2, BAG2, BAG3, BANK1, BARD1, BASP1, BATF, BBS1, BCAT1, BCDIN3D, BCKDHB, BCL11A, BCL11B, BCL2, BCL7A, BCL9L, BCLAF3, BCOR, BCS1L, BEND5, BFSP1, BHLHE40, BHLHE41, BIRC3, BLK, BLNK, BMP2K, BMPR1A, BOK, BOLA2B, BPHL, BRCA1, BRD3OS, BRI3, BRPF3, BST1, BTAF1, BTBD2, BTD, BTK, BTLA, BUD13, C11orf24, C11orf71, C12orf42, C12orf75, C16orf46, C17orf75, C19orf33, C19orf38, C1QA, C1orf115, C1orf167, C1orf21, C21orf58, C2orf42, C3AR1, C4orf36, C5AR1, C5AR2, C6orf89, C8orf58, C8orf76, C9orf72, CA13, CA2, CA6, CAAP1, CACNA1I, CACNA2D3, CACNA2D4, CAD, CALD1, CALHM6, CAMK1, CAMK4, CAMKK2, CAPG, CAPN12, CAPN3, CAPS, CARD9, CARMIL1, CARNS1, CARS2, CASP10, CASP3, CASS4, CATSPER1, CATSPERG, CAVIN2, CBFA2T3, CBX5, CCDC102B, CCDC112, CCDC117, CCDC120, CCDC127, CCDC138, CCDC141, CCDC142, CCDC15, CCDC150, CCDC157, CCDC180, CCDC24, CCDC28B, CCDC30, CCDC50, CCDC71, CCDC74A, CCDC78, CCDC82, CCDC88A, CCDC92, CCHCR1, CCL28, CCL3, CCL4, CCL5, CCNG2, CCP110, CCR1, CCR2, CCR5, CCR6, CCR7, CCR9, CD14, CD160, CD163, CD180, CD19, CD1C, CD1D, CD2, CD200, CD200R1, CD22, CD226, CD244, CD247, CD27, CD28, CD300C, CD300E, CD300LB, CD300LF, CD302, CD320, CD33, CD36, CD37, CD38, CD3D, CD3E, CD3G, CD4, CD40, CD40LG, CD5, CD6, CD68, CD69, CD7, CD70, CD72, CD74, CD79A, CD79B, CD82, CD83, CD84, CD8A, CD8B, CD9, CD93, CD99L2, CDA, CDC14A, CDC42EP2, CDCA7, CDCA7L, CDCA8, CDK14, CDK2AP1, CDK5, CDK5RAP2, CDKAL1, CDKN3, CDO1, CDR2, CEACAM1, CEBPA, CEBPD, CENPM, CENPQ, CENPT, CEP126, CEP152, CEP170, CEP192, CEP44, CEP78, CEP83, CEP97, CERCAM, CES1, CES4A, CFAP251, CFAP36, CFD, CFH, CFP, CH25H, CHAC2, CHCHD4, CHCHD6, CHD7, CHI3L2, CHIC1, CHP1, CHST11, CHST12, CHST13, CHST15, CHST2, CIAPIN1, CIITA, CIMAP1B, CIMAP2, CISH, CKAP4, CLCF1, CLDND2, CLEC10A, CLEC11A, CLEC12A, CLEC1B, CLEC4A, CLEC4D, CLEC4E, CLEC5A, CLEC7A, CLIC3, CLIC4, CLIP4, CLMB, CLSTN3, CLU, CLUH, CLYBL, CMC1, CMTM2, CMTM5, CNFN, CNPY4, CNR2, COBLL1, COCH, COG7, COG8, COL18A1, COL19A1, COL4A3, COL4A4, COL6A2, COL6A3, COMTD1, COPRS, COQ10A, COQ3, COQ5, COQ6, COQ8A, CORO1C, CPM, CPNE2, CPNE5, CPPED1, CPT1B, CPVL, CR1, CRACR2B, CRADD, CRAMP1, CRB1, CREB3L2, CREB3L4, CREB5, CREG1, CRIP2, CRISPLD2, CRTAM, CRTAP, CRY1, CRY2, CSF1, CSF1R, CSF2RA, CSF2RB, CSF3R, CSGALNACT1, CSMD2, CSRNP2, CST3, CST7, CSTA, CTBP2, CTLA4, CTNNA1, CTSH, CTSS, CTSW, CTTN, CTU1, CX3CR1, CXCL16, CXCR1, CXCR3, CXCR5, CXCR6, CXXC5, CYB561A3, CYB5A, CYB5D1, CYB5R5, CYBB, CYBRD1, CYFIP1, CYGB, CYP17A1, CYP1B1, CYP27A1, CYSLTR1, CYTH3, DAAM1, DACT1, DAPK1, DBN1, DBT, DCP1B, DDIT4, DDTL, DDX20, DDX47, DENND5A, DENND5B, DENND6B, DERL3, DESI2, DET1, DGKA, DGKH, DGKQ, DHCR7, DHFR2, DHRS7B, DHRSX, DHX33, DISP1, DLEU7, DMKN, DMXL2, DNAAF10, DNAJB4, DNAJC18, DNPH1, DOCK10, DOCK5, DOCK7, DOCK9, DOK3, DOLK, DPP4, DPP9, DPY19L1, DPYSL2, DRAM1, DRAXIN, DRC3, DRC4, DSC2, DSE, DSP, DSTN, DTHD1, DTX2, DTX3, DUS2, DUSP2, DUSP3, DUSP5, DUSP6, DYNC2H1, DYNLT2B, DYSF, DZANK1, E2F3, EAF2, EBF1, ECRG4, ECT2, EDA, EDEM2, EEF2KMT, EEIG1, EEIG2, EEPD1, EFHD2, EGR1, EIF5AL1, ELAPOR1, ELOVL6, ELP1, ELP3, EMILIN2, EML5, ENDOG, ENHO, ENO2, ENPP4, ENPP5, ENTPD5, EOLA2, EOMES, EPB41L3, EPB41L4A, EPHA4, EPHX2, EPOR, EPS8L2, ERBB2, ERCC2, ERCC5, EREG, ERMARD, ERMP1, ESAM, ESCO2, ETHE1, ETS2, ETV2, ETV6, EVA1C, EVI5, EXOC6B, EXPH5, F11R, F12, F13A1, F2R, F5, FADS3, FAIM, FAM120B, FAM13A, FAM169A, FAM177B, FAM241A, FAM241B, FAM3C, FAM43A, FAM50B, FANCD2, FASLG, FBF1, FBLN2, FBLN5, FBLN7, FBRSL1, FBXL6, FBXL8, FBXW8, FCER1A, FCER1G, FCER2, FCGBP, FCGR1A, FCGR2A, FCGR2B, FCGR3A, FCGRT, FCHSD1, FCHSD2, FCMR, FCN1, FCRL1, FCRL2, FCRL3, FCRL5, FCRL6, FCRLA, FDXR, FES, FGD2, FGD4, FGF22, FGFBP2, FGL2, FHIT, FHL2, FHL3, FKBP14, FLNB, FLT3LG, FLYWCH1, FOLR3, FOS, FOSB, FOXO4, FPR1, FPR2, FRMD4B, FRMPD3, FRS3, FSD1, FTSJ1, FTSJ3, FUT2, FUT7, FXR2, FXYD1, FXYD2, FXYD6, FXYD7, FYCO1, FYN, FZD6, FZR1, GAB2, GABARAPL1, GALT, GAMT, GAPT, GAS7, GASK1B, GATA3, GATM, GBA2, GBP5, GCA, GCAT, GCHFR, GCN1, GCSAM, GFI1, GFOD1, GGA1, GGH, GIGYF2, GIMAP5, GIMAP7, GIN1, GIPC1, GK5, GKAP1, GLA, GLB1L2, GLCCI1, GLE1, GLMP, GLT1D1, GNA15, GNAQ, GNB4, GNG11, GNG7, GNGT2, GNLY, GNPTAB, GNS, GOLGA8A, GOLGA8Q, GOLIM4, GOLM1, GOLPH3L, GORAB, GP1BA, GP9, GPALPP1, GPATCH11, GPBAR1, GPHN, GPR137, GPR137B, GPR141, GPR146, GPR171, GPR18, GPR183, GPR34, GPR55, GPR68, GRAMD2B, GRAMD4, GRAP, GRK3, GRN, GSAP, GSN, GSTM2, GSTM3, GSTM4, GSTT1, GTF2IRD2, GTF3C1, GTSF1, GUCD1, GUCY1A1, GZMA, GZMB, GZMH, GZMK, GZMM, H1-0, H1-4, H2AX, H2BC15, HACL1, HAL, HAPLN3, HARBI1, HAUS3, HAUS5, HAVCR2, HCK, HEATR1, HECTD3, HELLS, HEMGN, HEMK1, HEMK2, HENMT1, HES2, HGF, HHEX, HIP1, HIVEP2, HK2, HK3, HLCS, HLTF, HLX, HMGN4, HMOX1, HNMT, HNRNPLL, HOMER2, HOPX, HOXA10, HOXB4, HP, HPGD, HPSE, HRH2, HS2ST1, HSD11B1L, HSD17B7, HSH2D, HVCN1, HYAL3, HYLS1, HYPK, ICA1, ICE2, ICOS, ID2, ID3, IER3, IER5, IFI27L1, IFI30, IFI44L, IFIH1, IFITM1, IFITM3, IFNG, IFNGR2, IFNL1, IFNLR1, IFT172, IFT38, IFT43, IFT57, IGFBP3, IGFBP4, IGFBP7, IGLL5, IGSF6, IGSF9B, IL12A, IL12RB2, IL13RA1, IL18, IL18R1, IL18RAP, IL1B, IL1R2, IL1RN, IL21R, IL23A, IL2RB, IL32, IL4R, IL6R, IL6ST, IL7, IL7R, IMPA2, INAFM2, INF2, ING2, INPP4B, INPPL1, INSR, INTS12, INTS7, IPO8, IQCB1, IRAK3, IRF2BP1, IRF5, IRF8, IRS2, ISL2, ISOC1, ISYNA1, ITGA2B, ITGA6, ITGAM, ITGB3BP, ITK, ITM2C, ITPR3, ITPRID2, ITPRIPL2, IWS1, JAKMIP1, JAKMIP2, JAM3, JAML, JCHAIN, JDP2, JHY, JMJD4, JMY, KAT6B, KBTBD11, KBTBD2, KBTBD4, KBTBD6, KCNA3, KCNE1, KCNE3, KCNG1, KCNJ2, KCNMB3, KCTD11, KCTD12, KCTD6, KCTD7, KDM1B, KDM4A, KDM6B, KHDC1, KIAA0040, KIAA0513, KIAA0586, KIAA1191, KIAA1671, KIF13A, KIF19, KIF20B, KIF21A, KIF5C, KIFBP, KIR2DL2, KLC2, KLF4, KLF7, KLHDC7B, KLHL14, KLHL26, KLHL27, KLHL36, KLHL42, KLK1, KLRB1, KLRC1, KLRC2, KLRC4, KLRD1, KLRF1, KLRG1, KLRK1, KPNA5, KRI1, KYAT1, KYNU, L3MBTL1, L3MBTL4, LACTB, LACTB2, LAG3, LAIR2, LAPTM4B, LARP1B, LAS1L, LAT, LAT2, LATS2, LAX1, LCK, LCN2, LCN8, LCNL1, LDAH, LDLRAP1, LDOC1, LEAP2, LEF1, LENG9, LETM2, LGALS12, LGALS2, LGALS3BP, LIG1, LILRA1, LILRA2, LILRA3, LILRA5, LILRA6, LILRB1, LILRB2, LILRB3, LILRB4, LIMA1, LIME1, LIMS2, LIN37, LIN7A, LINS1, LLGL2, LMAN2L, LMBRD1, LMNB2, LMO2, LNX2, LPCAT2, LRATD2, LRFN3, LRIG1, LRMDA, LRP1, LRRC23, LRRC25, LRRC27, LRRC37A3, LRRC40, LRRK2, LRRN3, LRWD1, LSM11, LSR, LST1, LTB, LTBP4, LY6G6F, LY86, LY96, LYL1, LYPLAL1, LYRM7, LYSMD4, LYZ, LZTS2, MACIR, MACROD2, MAF, MAFB, MAFF, MAGEE1, MAL, MALSU1, MAML3, MAN1A1, MAN1C1, MAN2C1, MAP1LC3A, MAP3K1, MAP3K6, MAP9, MAPK13, MAPK8, MARCKS, MARCO, MARK4, MARVELD1, MAST4, MATK, MAVS, MB21D2, MBD4, MBOAT1, MBTD1, MCEMP1, MCF2L2, MCM4, MCOLN2, MCTP1, MCTP2, MDC1, MEAK7, MECR, MED12, MED24, MED27, MED9, MEF2C, MEFV, MEGF9, MEIS2, MEPCE, METAP1D, METRNL, METTL1, METTL18, METTL25, METTL6, METTL8, MFAP3L, MFN1, MGST1, MIA2, MIB2, MICAL2, MICAL3, MIER2, MILR1, MLLT11, MLLT3, MLXIPL, MMP23B, MMUT, MNDA, MOB3B, MOCOS, MOCS3, MORC2, MOSPD2, MPEG1, MPHOSPH9, MPI, MPIG6B, MPND, MPP7, MPV17L2, MPZL1, MREG, MRNIP, MRPL38, MS4A1, MS4A6A, MS4A7, MSC, MSH2, MSRB1, MT1E, MTAP, MTBP, MTERF2, MTERF3, MTG2, MTHFD1, MTHFSD, MTMR1, MTMR10, MTMR11, MTRES1, MTRR, MUC20, MUL1, MVB12B, MXD1, MXRA7, MYB, MYBBP1A, MYBL1, MYBL2, MYC, MYCL, MYEF2, MYH11, MYH7B, MYL9, MYO19, MYO1C, MYO1E, MYO5A, MYO6, MYOF, MZB1, N4BP3, NAA40, NAALADL1, NAB2, NABP2, NACC2, NAIP, NAMPT, NARS2, NAT1, NAXD, NBPF20, NCALD, NCAM1, NCF1, NCF2, NCKAP5L, NCMAP, NCR1, NCR3, NDC80, NDE1, NDEL1, NDRG3, NDUFAF4, NDUFAF5, NECTIN2, NEIL1, NELL2, NEMP2, NETO2, NEXN, NF2, NFAM1, NFATC1, NFATC2, NFE2, NFE2L1, NFIL3, NFIX, NFKB2, NFKBIB, NFKBID, NFKBIE, NGRN, NHERF2, NHSL2, NIBAN2, NIBAN3, NID1, NIP7, NIPA1, NIPAL2, NKG7, NLRC4, NLRP12, NLRP3, NME4, NME8, NMRAL1, NMT2, NMUR1, NOAZFP, NOD2, NOG, NOL3, NOSIP, NPDC1, NPIPB11, NPL, NPRL2, NPTN, NR2F6, NRG1, NRGN, NRIP1, NRIP2, NSDHL, NT5E, NTHL1, NUAK2, NUDT19, NUDT8, NUF2, NUGGC, NUP214, NUP88, OAF, OASL, OBSCN, ODAD3, OLFM2, OLIG1, OPRM1, ORAI2, ORC5, OSBP2, OSBPL5, OSBPL7, OSCAR, OSGEPL1, OTUD1, OTUD7A, OTUD7B, OXCT1, OXNAD1, P2RX1, P2RX5, P2RX7, P2RY10, P2RY11, P2RY13, P4HTM, PACC1, PACS2, PADI2, PAICS, PAIP2B, PAK1, PAK4, PAK6, PANX1, PAQR4, PAQR8, PARD6B, PARP15, PASK, PATJ, PATL2, PAWR, PAX5, PBX4, PCBP4, PCDH9, PCGF1, PCNX2, PCNX3, PCSK1N, PCYT2, PDCD1, PDE3B, PDE4B, PDE5A, PDE6B, PDGFD, PDGFRB, PDK1, PDK4, PDLIM7, PDSS1, PDXK, PEAK1, PELI2, PERP, PEX3, PF4, PF4V1, PFAS, PFN2, PGAP1, PGBD2, PGD, PHC1, PHC2, PHF12, PHF2, PHF7, PHLDB2, PHRF1, PHTF2, PID1, PIF1, PIGO, PIGV, PIGW, PIK3C2A, PIK3CB, PIK3CG, PIK3R6, PILRA, PILRB, PITPNC1, PITRM1, PIWIL2, PJA1, PKIG, PLA2G15, PLA2G4C, PLA2G7, PLAAT2, PLAG1, PLAGL1, PLAUR, PLBD1, PLCD1, PLCG1, PLCG2, PLCH2, PLCL1, PLD4, PLD6, PLEKHA5, PLEKHB1, PLEKHF1, PLEKHF2, PLEKHG3, PLOD1, PLPP5, PLPP6, PLXDC2, PLXNB2, PLXNC1, PLXND1, PNOC, POFUT2, POFUT4, POLA2, POLD1, POLD2, POLR2J2, POPDC2, PORCN, POU2AF1, POU2F2, PPBP, PPIL1, PPIP5K1, PPM1F, PPP1R13B, PPP1R14A, PPP1R16B, PPP2R2B, PPP2R2D, PPP2R3B, PPP5C, PPRC1, PPT2, PRAM1, PRCD, PRDM1, PRDM8, PRF1, PRICKLE1, PRICKLE4, PRIMPOL, PRKACA, PRKAR1B, PRKAR2B, PRKCA, PRKCE, PROK2, PROSER3, PRPF39, PRPF4, PRR11, PRR5, PRR5L, PRR7, PRRG4, PRSS23, PRSS57, PSMC3IP, PSTPIP2, PTAFR, PTCH1, PTCRA, PTGDR, PTGDS, PTGER2, PTGIR, PTGS1, PTMS, PTP4A3, PTPN11, PTTG1, PUS10, PWWP2B, PXMP2, PXN, PYCR3, PYGL, PYHIN1, PYROXD2, QKI, QPCT, QRSL1, RAB11FIP4, RAB11FIP5, RAB13, RAB20, RAB27B, RAB30, RAB31, RAB32, RAB33A, RAB39B, RAB3D, RAB3GAP1, RAB40B, RACGAP1, RAD17, RAD18, RAD51D, RAD54L2, RALGDS, RALGPS2, RAMP1, RANBP9, RANGAP1, RAP2A, RASGRP3, RASGRP4, RASSF2, RB1, RBBP9, RBFA, RBL1, RBM34, RBM45, RBM47, RBM4B, RBP7, RCAN2, RCAN3, RCOR1, RECQL5, REEP6, RELB, RELCH, RELL2, REM2, RENBP, REPS2, RETN, RETREG1, RETSAT, REXO1, RFC2, RFC4, RFT1, RFX2, RFXAP, RGCC, RGL4, RGPD1, RGS1, RGS17, RGS18, RGS2, RGS3, RGS9, RHBDD1, RHBDD3, RHBDL1, RHEX, RHOB, RHOBTB2, RHOBTB3, RHOQ, RHPN1, RIC3, RIC8B, RILP, RILPL1, RIN1, RIN2, RIPK2, RLN2, RMDN3, RNASE2, RNASE6, RND1, RNF103, RNF121, RNF130, RNF144A, RNF144B, RNF157, RNF170, RNF19B, RNF212, RNF41, RNF8, ROGDI, RORA, RP2, RP9, RPS6KL1, RPUSD2, RRAGB, RRAGC, RRAGD, RRP12, RTKN2, RTN1, RUBCNL, RUSF1, RXRA, S100A12, S100A8, S100A9, S100B, S100P, S100Z, S1PR5, SAC3D1, SACS, SAG, SAMD10, SAMD3, SAMD4A, SAMTOR, SANBR, SAP30, SASH1, SAV1, SCARB2, SCN1B, SCNN1A, SCRG1, SCRN1, SCYL2, SCYL3, SEC14L2, SEC24A, SECTM1, SEL1L3, SELENOO, SEMA4A, SEMA4B, SEMA4C, SENP1, SERF1A, SERINC5, SERPINA1, SERPINB8, SERPINH1, SESN1, SESN2, SESN3, SESTD1, SETD1A, SETD7, SFMBT2, SGCE, SGK1, SGMS2, SGO2, SGPP2, SGSM2, SH2B2, SH2B3, SH2D1A, SH2D1B, SH2D2A, SH2D3A, SH3BGRL2, SH3BP2, SH3TC1, SH3YL1, SHF, SHISA9, SHMT1, SHMT2, SHROOM1, SHTN1, SIDT1, SIGLEC10, SIGLEC5, SIGLEC9, SIK2, SIMC1, SIPA1L3, SIRPA, SIRPB1, SIRPB2, SIRPG, SIT1, SKP2, SLAMF1, SLAMF7, SLAMF8, SLC10A3, SLC11A1, SLC15A3, SLC16A1, SLC16A10, SLC16A5, SLC16A6, SLC17A5, SLC1A5, SLC1A7, SLC20A1, SLC22A15, SLC24A4, SLC25A14, SLC25A19, SLC25A23, SLC25A29, SLC25A35, SLC25A4, SLC25A42, SLC25A53, SLC26A6, SLC27A1, SLC29A2, SLC2A11, SLC2A6, SLC2A8, SLC31A2, SLC35B2, SLC35G1, SLC38A5, SLC39A7, SLC39A8, SLC40A1, SLC41A1, SLC4A1, SLC4A2, SLC4A4, SLC4A8, SLC52A1, SLC60A2, SLC6A3, SLC6A6, SLC7A5, SLC7A6, SLC7A7, SLC8A1, SLC9A7, SLC9A8, SLC9B2, SLFN12, SLFN12L, SLFN13, SLFN5, SLITRK4, SLX4, SMAD7, SMARCAD1, SMARCB1, SMARCD3, SMC6, SMIM14, SMKR1, SMPD3, SMPDL3A, SMYD2, SNAPC1, SNTA1, SNURF, SNX15, SNX2, SNX22, SNX29, SOCS1, SOCS2, SOCS3, SORT1, SOS1, SOWAHD, SOX4, SOX6, SP4, SPARC, SPATA20, SPEF2, SPI1, SPIB, SPINT1, SPINT2, SPIRE2, SPN, SPNS3, SPOCK2, SPON2, SPRED1, SPRY2, SPTBN1, SPTSSB, SPX, SRD5A3, SREBF2, SSPN, ST14, ST3GAL4, ST3GAL6, ST6GALNAC1, ST6GALNAC3, ST6GALNAC6, ST7L, ST8SIA1, ST8SIA6, STAB1, STAC3, STAG3, STAM2, STAP1, STARD9, STAT4, STK33, STMN1, STMN3, STN1, STOML1, STRBP, STX2, STX7, STXBP2, STYXL1, SULT1A1, SUOX, SUPT3H, SUSD3, SUSD4, SVIL, SWAP70, SWT1, SYCE1L, SYNE2, SYNE3, SYNGAP1, SYNGR1, SYNJ1, SYNJ2BP, SYNM, SYNPO2L, SYPL1, SYT11, SYTL2, SZT2, TAB2, TADA1, TAF5, TAF9B, TANC2, TANGO6, TASL, TBC1D31, TBC1D32, TBC1D4, TBC1D8, TBC1D9, TBX21, TC2N, TCEA3, TCF3, TCF4, TCF7, TCF7L2, TCL1A, TCN2, TCTN1, TDP1, TEDC1, TENT5C, TESPA1, TET3, TFB2M, TFDP2, TFEC, TGFBI, TGFBR3, THBS1, THEM4, THEMIS, THOP1, TIAM1, TIGD2, TIGIT, TIMD4, TIMM8A, TIMP2, TKFC, TKTL1, TLE1, TLE2, TLR10, TLR2, TLR4, TLR5, TLR6, TLR8, TMC4, TMED1, TMEM116, TMEM120B, TMEM127, TMEM131L, TMEM156, TMEM164, TMEM170B, TMEM176A, TMEM176B, TMEM181, TMEM186, TMEM204, TMEM214, TMEM220, TMEM237, TMEM255A, TMEM260, TMEM273, TMEM38B, TMEM45B, TMEM53, TMEM62, TMEM63A, TMEM68, TMIGD2, TMSB15B, TMTC4, TNFAIP2, TNFAIP6, TNFRSF11A, TNFRSF13B, TNFRSF13C, TNFRSF17, TNFRSF18, TNFRSF1A, TNFRSF25, TNFRSF4, TNFSF13B, TNFSF14, TNFSF8, TNIK, TNIP3, TNNI2, TNNT1, TNS3, TOB1, TOGARAM2, TOM1, TOP1MT, TOPBP1, TOX, TP53I11, TPCN1, TPD52, TPPP3, TPRG1, TPST2, TRABD2A, TRAF1, TRAF3, TRAF4, TRAF5, TRAF6, TRANK1, TRAT1, TREM1, TREML1, TRIB3, TRIM32, TRIM35, TRIM66, TRIP13, TRIQK, TRMT44, TRMT9B, TRPM6, TRPV3, TRUB1, TSEN15, TSEN54, TSHZ2, TSPAN13, TSPAN18, TSPAN2, TSPAN3, TSPAN32, TSPAN4, TSPAN5, TST, TTC16, TTC28, TTC31, TTC38, TTC9, TTYH3, TUBB1, TUBB6, TUBD1, TUBE1, TUBGCP5, TUT1, TVP23B, TWSG1, TXK, TYROBP, UAP1, UBASH3A, UBE2E2, UBE2F, UBE2S, UBE2T, UBL4A, ULK1, UNC5CL, UNG, UNK, UPB1, UPRT, USB1, USF1, USP20, USP28, USP39, USP42, USP45, USP46, USP49, USP53, USP6, UTP14A, UTP14C, UTP20, UVSSA, UXS1, VAMP1, VANGL1, VCAM1, VCAN, VNN1, VPREB3, VPS16, VPS26B, VPS33B, VSIG1, VSNL1, VSTM1, VTI1A, VWA5A, VWA8, WARS1, WASHC2C, WDFY3, WDFY4, WDHD1, WDPCP, WDR24, WDR44, WDR5, WDR55, WDR5B, WDR81, WEE1, WIPI1, WLS, WNT16, WRAP53, XCL1, XCL2, XRCC3, XYLT1, YES1, YPEL1, ZAP70, ZBED1, ZBED8L, ZBTB14, ZBTB16, ZBTB2, ZBTB22, ZBTB34, ZBTB42, ZC3H12D, ZCWPW1, ZDHHC13, ZDHHC14, ZDHHC17, ZFAND4, ZFHX3, ZFP14, ZFP62, ZFPL1, ZMAT4, ZNF107, ZNF12, ZNF124, ZNF136, ZNF138, ZNF14, ZNF143, ZNF154, ZNF155, ZNF16, ZNF165, ZNF182, ZNF185, ZNF202, ZNF25, ZNF250, ZNF260, ZNF280B, ZNF320, ZNF331, ZNF337, ZNF33B, ZNF34, ZNF346, ZNF354C, ZNF383, ZNF385A, ZNF420, ZNF438, ZNF439, ZNF446, ZNF467, ZNF48, ZNF480, ZNF518B, ZNF525, ZNF526, ZNF532, ZNF559, ZNF561, ZNF565, ZNF568, ZNF571, ZNF575, ZNF577, ZNF585A, ZNF586, ZNF595, ZNF598, ZNF599, ZNF600, ZNF620, ZNF621, ZNF625, ZNF626, ZNF628, ZNF669, ZNF683, ZNF687, ZNF700, ZNF708, ZNF71, ZNF724, ZNF736, ZNF747, ZNF75D, ZNF783, ZNF786, ZNF793, ZNF813, ZNF821, ZNF829, ZNF831, ZNF843, ZNF860, ZNHIT2, ZRANB3, ZSCAN29, ZSWIM1, ZSWIM6, ZSWIM9, ZXDA, ZXDB, ZYG11B
Column: NIHMS1525543-supplement-3.xlsx-2a-Supplementary_Table_2a_NSCLC_PBMC_signature_matrix_derived_from_10x_Chromium_v2_3_kit_related_to_Figure_2a_and_Supplementary_Figure_2a-c
Caption: obtained from a patient with non-small cell lung cancer (NSCLC) using 10x Genomics Chromium v**2**

Genes (1452): ABCA2, ABCA3, ABCB1, ABCB4, ABCC3, ABCD2, ABHD17A, ABI3, ABLIM3, ABO, ACOT4, ACRBP, ACSL6, ADAM15, ADAM19, ADAM28, ADAM8, ADAMTS1, ADAMTS10, ADAMTSL4, ADAP2, ADARB1, ADD2, ADGRA3, ADGRE2, ADGRG1, ADGRG3, ADGRG5, ADORA1, ADTRP, AEBP1, AFF3, AGAP1, AGFG2, AGK, AHR, AIF1, AIM2, AJM1, AK5, AKAP19, AKAP5, AKAP6, AKR1C3, ALCAM, ALDH1A1, ALDH2, ALDH3B1, ALOX12, ALOX5, ALS2CL, AMN1, ANGPT1, ANKDD1B, ANKRD33B, ANKRD50, ANKRD55, ANKRD65, ANKRD9, ANO6, ANPEP, ANXA2, AP1S2, AP1S3, AP3M2, APBA2, APBB2, APMAP, APOA1, APOBEC3A, APOBEC3G, APOBEC3H, APOC1, AQP10, AQP3, AQP9, ARHGAP21, ARHGAP24, ARHGAP31, ARHGAP6, ARHGEF12, ARHGEF40, ARK2C, ARMC3, ARPIN, ARRDC4, ARVCF, ASAP2, ASGR1, ASGR2, ATP10A, ATP1A3, ATP1B1, ATP6V0A1, ATP8B4, ATP9A, AUTS2, AVP, AXL, AZU1, B3GALT2, B3GAT1, B3GNT5, B3GNT7, B3GNT8, B4GALT6, BACE2, BACH2, BAIAP2, BANK1, BASP1, BATF3, BCAS4, BCL11A, BCL11B, BCL2L1, BCL7A, BEND2, BEND4, BEND5, BEX3, BHLHE41, BIRC3, BLK, BLNK, BLVRB, BNC2, BOK, BSPRY, BST1, BTK, BTLA, C12orf42, C17orf58, C19orf33, C19orf38, C1QA, C1QTNF4, C1orf198, C1orf21, C1orf54, C2CD4D, C3AR1, C5AR1, C5AR2, CA2, CACNA1A, CACNA2D2, CACNA2D3, CALCRL, CALD1, CALHM6, CAMK1, CAMK4, CAPG, CAPN12, CAPN5, CARD19, CARD9, CASP3, CATSPER1, CAVIN1, CAVIN2, CAVIN3, CBFA2T3, CBR3, CCDC102A, CCDC106, CCDC141, CCDC170, CCDC191, CCDC28B, CCDC50, CCDC88A, CCL3, CCL3L3, CCL4, CCL4L2, CCL5, CCNJL, CCR1, CCR5, CCR6, CCR7, CCSER1, CD14, CD160, CD163, CD180, CD19, CD1B, CD1C, CD1D, CD1E, CD200, CD22, CD226, CD24, CD244, CD247, CD248, CD27, CD28, CD300A, CD300C, CD300E, CD300LB, CD300LF, CD302, CD33, CD34, CD36, CD37, CD38, CD3D, CD3E, CD3G, CD4, CD40, CD40LG, CD5, CD6, CD68, CD7, CD72, CD74, CD79A, CD79B, CD82, CD86, CD8A, CD8B, CD9, CD93, CDA, CDC14B, CDC42BPA, CDCA7L, CDH2, CDHR3, CDK14, CDK2AP1, CDKN1A, CDKN1C, CDT1, CEBPA, CEBPD, CELA1, CENPM, CEP78, CERCAM, CFAP251, CFD, CFH, CFP, CHADL, CHI3L2, CHL1, CHPF, CHST12, CHST13, CHST15, CHST2, CIITA, CIMAP1B, CKAP4, CLCN4, CLCN5, CLDN5, CLEC10A, CLEC12A, CLEC17A, CLEC1B, CLEC4A, CLEC4C, CLEC4D, CLEC4E, CLEC5A, CLEC7A, CLEC9A, CLIC2, CLIC3, CLIC4, CLMB, CLNK, CLSTN3, CLU, CMC1, CMC4, CMKLR1, CMTM2, CMTM5, CMTM8, CNFN, CNKSR2, CNN3, CNR2, CNTLN, CNTNAP2, COBLL1, COCH, COL13A1, COL19A1, COL24A1, COL4A4, COL6A2, COL9A2, COL9A3, COLGALT2, COLQ, COPZ2, CORO1C, CORO2B, COTL1, COXFA4L3, CPED1, CPNE2, CPNE5, CPNE7, CPPED1, CPVL, CPXM1, CR2, CREB5, CRHBP, CRIP3, CRISPLD2, CRTAM, CRY1, CRYBG3, CRYGD, CSF1R, CSF2RA, CSF2RB, CSF3R, CSGALNACT1, CST3, CST7, CSTA, CTBP2, CTDSPL, CTLA4, CTNNAL1, CTSA, CTSH, CTSL, CTSS, CTSV, CTSW, CTSZ, CTTN, CTTNBP2NL, CUEDC1, CX3CR1, CXCL10, CXCL16, CXCL2, CXCL3, CXCL8, CXCR1, CXCR2, CXCR5, CXCR6, CXXC5, CYB561, CYB561A3, CYBB, CYFIP1, CYP1B1, CYP27A1, CYP2E1, CYP2S1, CYTL1, CYYR1, DAB2, DAPK1, DAPP1, DBN1, DBNDD1, DCLRE1A, DENND2C, DENND2D, DENND5B, DEPTOR, DERL3, DGKG, DHRS9, DIRAS1, DLEU7, DLG5, DLL1, DMKN, DMTN, DMXL2, DNAH12, DNASE1L3, DNM3, DOCK5, DOK3, DOK7, DOP1B, DPCD, DPF3, DPP4, DPPA4, DPYSL2, DRC2, DSC2, DSP, DST, DTHD1, DTX1, DTX3, DUSP16, DUSP2, DUSP3, DUSP4, DUSP6, DYNC2I2, E2F5, EAF2, EBF1, ECHDC3, EEIG1, EFHD2, EGFL7, EGLN3, EHD3, EIF2AK4, ELANE, ELOVL4, ELOVL6, ELOVL7, EMILIN2, EMP1, ENHO, ENKUR, ENPP4, ENPP5, ENTPD1, EOMES, EPB41L3, EPHA1, EPHA4, EPHX2, EPHX4, ERBB2, EREG, ERG, ERLN, ESAM, ETS2, EVA1B, EVI5, F13A1, F2R, FABP5, FADS3, FAM110A, FAM111B, FAM167A, FAM177B, FAM20C, FAM241B, FAM43A, FAM81B, FASLG, FAXDC2, FBLN2, FBLN5, FBLN7, FBP1, FBXL16, FBXO2, FBXO6, FCAR, FCER1A, FCER1G, FCER2, FCGBP, FCGR1A, FCGR2A, FCGR2B, FCGR3A, FCGRT, FCHSD2, FCMR, FCN1, FCRL1, FCRL2, FCRL3, FCRL5, FCRL6, FCRLA, FES, FEZ1, FGD2, FGD4, FGD6, FGFBP2, FGFR1, FGL2, FHIT, FHL1, FHL2, FHL3, FKBP11, FKBP1B, FLT3, FLT3LG, FLT4, FMN1, FNBP1L, FNIP2, FOLR2, FOLR3, FOXP3, FPR1, FPR2, FRMD3, FRMD4B, FSCN1, FSTL1, FXYD2, FXYD6, FZD1, FZD2, FZD6, G0S2, GAPT, GAS2L1, GAS6, GASK1B, GATA2, GATA3, GATM, GBP5, GCA, GCNT1, GCNT4, GEN1, GFI1, GFI1B, GFOD1, GFRA2, GGA2, GIMAP5, GK5, GLT1D1, GMPR, GNA15, GNAL, GNAO1, GNAZ, GNB4, GNG11, GNG3, GNG7, GNG8, GNGT2, GNLY, GNPTAB, GOLGA8M, GOLGA8N, GOLGA8Q, GOLGA8R, GOLM1, GP1BA, GP6, GP9, GPA33, GPAT3, GPBAR1, GPM6A, GPR141, GPR146, GPR162, GPR171, GPR18, GPR27, GPR68, GPR84, GPRASP1, GPX1, GRAP2, GRB14, GRHL1, GRIP1, GRN, GSAP, GSN, GSTO1, GTPBP2, GUCD1, GUCY1A1, GUCY1B1, GUCY2C, GZMA, GZMB, GZMH, GZMK, GZMM, H1-0, H2AC11, H2AC6, H2BC11, H2BC5, H3C10, HAAO, HABP4, HAPLN3, HAVCR2, HBA1, HBEGF, HBQ1, HCAR2, HCAR3, HCK, HDAC9, HEG1, HEMGN, HENMT1, HES4, HES6, HEXIM2, HGD, HGF, HHEX, HIC1, HIP1, HIP1R, HK2, HK3, HLX, HMOX1, HNMT, HOMER2, HOMER3, HOPX, HOXA9, HOXB4, HPGD, HPSE, HRH2, HRK, HS3ST1, HSH2D, HTR1F, HVCN1, ICOS, ICOSLG, ID1, ID3, IDO1, IER3, IFI30, IFITM1, IFNG, IFNL1, IFT57, IGF2BP2, IGF2BP3, IGF2R, IGFBP4, IGFBP7, IGL, IGLL1, IGLL5, IGSF22, IGSF6, IL12RB2, IL13RA1, IL15RA, IL18, IL18R1, IL18RAP, IL1B, IL1R2, IL1RN, IL23A, IL23R, IL2RA, IL2RB, IL32, IL3RA, IL4I1, IL4R, IL6, IL6R, IL7, IL7R, IMPA2, INKA1, INKA2, INPP4B, INSR, IRAK3, IRF5, IRF8, ITGA2B, ITGA6, ITGA9, ITGAM, ITGAX, ITGB3, ITGB5, ITK, ITM2A, ITPRIPL2, JAKMIP1, JAKMIP2, JAM3, JAML, JCHAIN, JUP, KANK3, KCNC3, KCNE3, KCNG1, KCNH8, KCNIP2, KCNK6, KCNMB1, KCTD10, KCTD12, KCTD3, KHDRBS2, KIAA0040, KIAA0513, KIF13A, KIF19, KIF21A, KIF3C, KIF5C, KIFC3, KIR2DL1, KIR2DL3, KIR2DL4, KIR3DL1, KIR3DL2, KIR3DL3, KLF10, KLF4, KLF8, KLHL14, KLHL27, KLHL35, KLK1, KLRB1, KLRC1, KLRC2, KLRC4, KLRD1, KLRF1, KLRG1, KMO, KRT72, KRT73, KRT86, KYNU, LAG3, LAMC1, LAMP5, LAPTM4B, LARGE2, LAX1, LAYN, LCN2, LDB2, LDLRAD3, LEF1, LEFTY1, LGALS1, LGALS12, LGALS2, LGALS3, LGALS9B, LGALS9C, LGALSL, LGR6, LILRA1, LILRA2, LILRA4, LILRA5, LILRA6, LILRB2, LILRB3, LILRB4, LIM2, LIMS1, LIMS2, LIN7A, LLGL2, LMNA, LMO2, LMTK1, LPCAT1, LPCAT2, LRMDA, LRP1, LRP3, LRRC25, LRRC26, LRRC43, LRRC8A, LRRK1, LRRK2, LRRN3, LST1, LTBP1, LTBR, LTC4S, LTK, LURAP1L, LY6G6F, LY86, LY96, LYAR, LYPD2, LYPD3, LYPD6B, LYZ, MACIR, MACROD2, MAF, MAFB, MAFF, MAL, MAP1A, MAP3K7CL, MARCKS, MARCO, MARVELD1, MATK, MAX, MBOAT4, MCEMP1, MCTP1, MCTP2, MDK, ME1, MED12L, MEF2C, MEFV, MEIS1, MESP1, METTL8, MFAP3L, MFSD2A, MGAM, MGLL, MGST1, MGST2, MIB2, MICAL2, MICAL3, MINDY1, MLC1, MMD, MMP11, MMP17, MMP23B, MMRN1, MNDA, MOB3B, MOB3C, MPEG1, MPIG6B, MPP1, MRC1, MS4A1, MS4A4A, MS4A6A, MS4A7, MSANTD3, MSLN, MSR1, MT1F, MTMR11, MTSS1, MTURN, MXRA7, MYB, MYBL1, MYCL, MYCT1, MYL9, MYLK, MYO1B, MYO1E, MYO6, MYO7B, MYZAP, MZB1, N4BP3, NAMPT, NAV1, NCALD, NCAM1, NCF1, NCF2, NCKAP5, NCOA4, NCOR2, NCR1, NCR3, NDC80, NDN, NDRG2, NDST1, NEFL, NEIL1, NELL2, NEXN, NFAM1, NFE2, NFIL3, NIBAN2, NIBAN3, NID1, NKG7, NLRC3, NLRC4, NLRP3, NME8, NMUR1, NOG, NPDC1, NPR3, NPW, NR6A1, NRCAM, NREP, NRG1, NRGN, NSG1, NT5C3A, NT5E, NT5M, NUP214, NXPH4, OAF, OBSL1, ODAD3, ODC1, OLIG1, OLR1, OPHN1, OPTN, ORAI2, OSBPL10, OSBPL5, OSCAR, OTUD7B, OXNAD1, P2RX1, P2RX5, P2RY1, P2RY10, P2RY13, P2RY14, P2RY2, P2RY6, P3H4, PACSIN1, PADI2, PAFAH2, PAK1, PALM2AKAP2, PANX1, PARM1, PASK, PAWR, PAX5, PBX1, PBX4, PCDH1, PCDH9, PCP2, PCSK1N, PCSK5, PDE3A, PDE3B, PDE5A, PDE6G, PDE9A, PDGFC, PDGFD, PDLIM1, PDZD4, PEAR1, PERP, PF4, PF4V1, PGRMC1, PHACTR1, PHETA1, PHGDH, PHLDA2, PHLDB2, PI16, PID1, PIF1, PIK3IP1, PILRA, PIP5K1B, PKHD1L1, PKIA, PKIB, PKIG, PLA2G12A, PLA2G7, PLAAT3, PLAUR, PLB1, PLBD1, PLD4, PLEKHB1, PLEKHF1, PLEKHF2, PLEKHG1, PLEKHG3, PLOD1, PLOD2, PLPP2, PLPP5, PLXDC1, PLXDC2, PLXNB2, PMEPA1, PNOC, PON2, POU2AF1, PPBP, PPM1L, PPP1R13B, PPP1R14A, PPP1R9A, PPP2R2B, PRAM1, PRCD, PRCP, PRDM16, PRF1, PRICKLE1, PRKAR2B, PRKCH, PROK2, PROM1, PROS1, PRR5, PRR5L, PRSS23, PRSS35, PRSS57, PRUNE1, PTAFR, PTCHD1, PTCRA, PTGDR, PTGDS, PTGIR, PTGS1, PTGS2, PTK2, PTMS, PTPN12, PTPN4, PTPRK, PTPRO, PVALB, PYGL, PYHIN1, PYROXD2, QPCT, QRSL1, RAB11FIP3, RAB13, RAB27B, RAB30, RAB31, RAB32, RAB34, RAB3D, RAB6B, RABEP2, RALGPS2, RAMP1, RANBP17, RARRES1, RASGRP3, RASGRP4, RASSF4, RBM47, RBP7, RCAN3, REG4, RETN, RETREG1, RGS18, RGS3, RGS9, RHOBTB1, RHOBTB2, RHOBTB3, RHOC, RIC3, RILP, RILPL1, RIN2, RMDN3, RNASE2, RNASE6, RNF11, RNF130, RNF144B, RNF19B, RNF212B, RNF43, ROGDI, RORA, RORC, RPS6KA2, RRAS2, RTKN2, RTN2, RUBCNL, RUFY1, RUFY3, RUNX3, RXRA, RYR1, S100A12, S100A8, S100A9, S100B, S100P, S100Z, S1PR3, S1PR5, SAMD3, SASH1, SAV1, SBK1, SCGB1C1, SCGB1C2, SCGB3A1, SCN1B, SCN3A, SCT, SDC4, SDK2, SDS, SDSL, SECTM1, SEL1L3, SELP, SEMA4A, SEMA4B, SEMA4C, SERPINA1, SERPINB10, SERPINE1, SERPINE2, SERPINF1, SERPINF2, SERPINI1, SESN1, SETBP1, SEZ6L, SGK1, SGO1, SH2B2, SH2D1A, SH2D1B, SH2D2A, SH3BGRL2, SH3BP4, SH3RF1, SHTN1, SIGLEC14, SIGLEC5, SIGLEC7, SIGLEC9, SIPA1L3, SIRPA, SIRPB1, SIRPB2, SIRPD, SIRPG, SIT1, SLAMF1, SLAMF7, SLAMF8, SLAMF9, SLC11A1, SLC15A2, SLC15A3, SLC16A10, SLC18A2, SLC1A5, SLC24A4, SLC25A20, SLC2A9, SLC30A4, SLC31A2, SLC38A11, SLC38A5, SLC40A1, SLC41A2, SLC46A2, SLC4A10, SLC4A3, SLC7A7, SLC8A1, SLC9A7, SLCO4C1, SLFN13, SLITRK4, SMARCD3, SMC6, SMCO4, SMIM14, SMIM24, SMIM3, SMIM5, SMKR1, SMOX, SMPDL3A, SNAI1, SNCA, SNN, SNX2, SNX22, SNX29, SOBP, SOCS2, SORT1, SPARC, SPATS2L, SPECC1, SPHK1, SPI1, SPIB, SPINK2, SPINT1, SPOCD1, SPOCK2, SPON1, SPON2, SPRY2, SPTSSB, SPX, SSPN, SSX2IP, ST14, ST18, ST3GAL6, ST6GALNAC1, STAB1, STAC3, STAP1, STAT4, STK33, STON2, STRBP, STX7, SULF2, SUSD4, SWAP70, SYBU, SYNE2, SYNPO, SYT17, SYTL2, SYTL3, SYTL4, TAL1, TBC1D12, TBC1D31, TBC1D4, TBC1D9, TBX21, TBXA2R, TC2N, TCF4, TCF7L2, TCL1A, TCL1B, TCN2, TCTN1, TDRP, TEAD2, TFDP2, TFEC, TFPI, TGFA, TGFBI, TGFBR3, TGFBR3L, THBD, THBS1, THEMIS, TIFAB, TIGIT, TIMP2, TJP2, TKTL1, TLE1, TLR10, TLR2, TLR4, TLR5, TLR7, TLR8, TMCC2, TMCC3, TMEM116, TMEM140, TMEM144, TMEM150B, TMEM156, TMEM170B, TMEM171, TMEM176A, TMEM176B, TMEM184B, TMEM204, TMEM40, TMEM64, TMEM8B, TMEM91, TMTC1, TNFAIP2, TNFAIP6, TNFRSF11A, TNFRSF13B, TNFRSF13C, TNFRSF17, TNFRSF18, TNFRSF25, TNFRSF4, TNFRSF8, TNFSF13B, TNFSF14, TNFSF4, TNNC2, TNNI2, TNNT1, TNS1, TNS3, TOGARAM2, TOP6BL, TOX, TP53I3, TPBG, TPD52, TPM1, TPM2, TPM4, TPPP3, TPST1, TRABD2A, TRAPPC3L, TRAT1, TREM1, TREML1, TREML2, TRIB1, TRIM58, TRPM4, TSC22D1, TSHZ2, TSHZ3, TSPAN13, TSPAN15, TSPAN18, TSPAN2, TSPAN33, TTC16, TTC21A, TTC38, TUBA1C, TUBA4A, TUBA8, TUBB1, TXK, TYMP, TYMS, TYROBP, UBASH3A, UBE2E2, UCK2, UGT8, UMODL1, UPK3A, USP28, USP6NL, UTF1, UTS2, VASH1, VAV2, VCAN, VCL, VEGFA, VIM, VIT, VNN1, VPREB3, VSIG1, VSTM1, WARS1, WASF1, WASF3, WDFY3, WDFY4, WIPI1, WNT10A, WNT7A, XCL1, XCL2, YES1, YPEL1, YWHAH, ZAP70, ZBP1, ZBTB16, ZBTB32, ZCCHC18, ZDHHC1, ZDHHC19, ZDHHC23, ZFHX3, ZFP28, ZFYVE28, ZG16B, ZGLP1, ZMAT4, ZNF124, ZNF185, ZNF366, ZNF385A, ZNF438, ZNF467, ZNF503, ZNF578, ZNF600, ZNF608, ZNF683, ZNF703, ZNF860, ZSWIM6
Column: NIHMS1525543-supplement-3.xlsx-2b-Supplementary_Table_2b_PBMC_signature_matrix_3_PBMCs_derived_from_10x_Chromium_v2_3_kit_related_to_Figure_2e_and_Supplementary_Figures_1_and_2a-c
Caption: obtained from a patient with non-small cell lung cancer (NSCLC) using 10x Genomics Chromium v**2**

Paper: PMC6610714 (part 1 of 2)
